Paper: PMC6340944
Source: Rummagene, which extracts columns of genes from supplementary tables. Genes are given as human symbols even where the study used another organism, and not in the table's order.

Column: bsr-39-bsr20181369.nxml--Gene
Caption: −0.189, NHP2L1 (logFC = 0.213), PSMC6 (logFC = 0.202), and PIK3CB (logFC = 0.212) (**Table 3**)  Top six hub nodes of DEG.PPIGNG5LPAR3MAPK8NHP2L1PSMC6PIK3CB
Genes (6): GNG5, LPAR3, MAPK8, PIK3CB, PSMC6, SNU13
